Paper: PMC2760395
Source: Rummagene, which extracts columns of genes from supplementary tables. Genes are given as human symbols even where the study used another organism, and not in the table's order.

Column: JBB2009-985415.nxml--Unnamed_1
Genes (14): MFN2, MTMR2, KIF1B, HSPB8, LITAF, EGR2, SBF2, GJB1, DNM2, HSPB1, FGD4, OCA2, GDAP1, NDRG1
